Paper: PMC12757997
Source: Rummagene, which extracts columns of genes from supplementary tables. Genes are given as human symbols even where the study used another organism, and not in the table's order.

Column: crc-25-0173_supplementary_table_s1_suppst1.xlsx-Venn_input_log2FC_3_P_0_05-13vs5
Genes (186): ABCA4, ABCC11, ACE2, ACKR2, ACP5, ADCY4, AFAP1L2, AKR1E2, ALDH3B2, ALOX15, ALPG, ANKFN1, ANKS1B, ANXA9, AOC1, APOBR, APOL3, ARHGDIB, ARHGEF38, ATP6V0A4, ATP6V1B1, AZGP1, BLNK, C5AR1, CABP4, CALHM6, CALML5, CARD11, CARD14, CAVIN2, CCDC152, CCL22, CCL28, CCN6, CD74, CDH5, CHRM1, CLDN16, CLDN8, CLIC5, CLSTN2, CMYA5, COL9A2, CRACDL, CRISP3, CRYAB, CSAG1, CSTA, CX3CL1, CYP4B1, CYP4F12, DCDC2, DDO, EDN2, ENDOU, ERN2, ERVMER34-1, ESR1, EXOC3L4, EYA2, FAT3, FOLR1, FOXJ1, GABRA3, GABRP, GATA3, GBP4, GGT6, GJA5, GNA15, GPAT2, GPR37L1, GRAMD2A, GRB7, HGD, HLA-DRB1, HLA-DRB5, HMGCS2, HOXD9, ICAM2, IRX5, IVL, KCTD14, KLF8, KRT13, KRT23, KRT4, LGALS9, LY75, M1AP, MAGEA1, MAGEA12, MAGEA2, MAGEA2B, MAGEA3, MAGEA6, MAGEB2, MAMDC2, MB, MMEL1, MMP28, MUC15, MUC20, MUC4, MX1, NBPF4, NBPF6, NECTIN4, NLRP2, NOXO1, NPIPB15, NRG1, NXNL2, P2RY6, P3H2, PADI3, PCP4, PDZK1, PHYHIPL, PLAAT4, PLAC8, PPP1R3C, PSCA, RAPGEF3, RARRES2, RASGRF1, RASSF6, RERG, RIPK3, RIPOR2, RIPOR3, RORC, RTP4, S100A7, SCNN1A, SEC14L6, SEMA4A, SHISA9, SLC15A3, SLC1A2, SLC24A3, SLC38A4, SLC52A1, SLC6A14, SLC6A15, SLURP2, SMIM22, SNCG, SP6, SPAG17, SPESP1, SPNS2, ST6GALNAC5, SYCP2, SYT12, TDRD5, TGM1, TIMP3, TLR1, TMPRSS11E, TMPRSS3, TNF, TNFRSF10C, TNFSF10, TP53TG3D, TRIL, TRIM29, TRIM55, UBA7, VAMP5, VTCN1, VWA2, WFDC2, XAF1, XAGE1A, XAGE1B, XAGE2, XDH, XG, ZFPM2, ZNF486, ZNF626, ZNF662, ZNF732, ZNF750, ZNF90

Column: crc-25-0173_supplementary_table_s1_suppst1.xlsx-Venn_input_log2FC_3_P_0_05-leaving_out_MDA-MB-468
Genes (154): ABCC11, ACKR2, ACP5, ADCY4, AFAP1L2, AGR3, AKR1E2, ALDH3B2, ANKFN1, ANKS1B, ANXA9, AOC1, APOBR, APOL3, ARHGDIB, ARHGEF38, ATP6V1B1, AZGP1, BLNK, C5AR2, CABP4, CALHM6, CARD11, CARD14, CAVIN2, CCDC152, CCL22, CCL28, CCN6, CD74, CDH5, CLDN16, CLSTN2, CRACDL, CRISP3, CRYAB, CST7, CSTA, CX3CL1, CYP4B1, CYP4F12, DCDC2, DDO, EDN2, ENDOU, ERN2, ERVMER34-1, ESR1, EXOC3L4, FAT3, FOLR1, FOXJ1, GABRP, GBP4, GGT6, GNA15, GPAT2, GPR37L1, GRAMD2A, GRB7, HGD, HLA-DRB1, HLA-DRB5, HMGCS2, HOXD9, ICAM2, IVL, KCTD14, KLF8, KRT23, KRT4, LGALS9, LY75, MAGEA1, MAGEA12, MAGEA2, MAGEA3, MAGEA6, MAGEB2, MAMDC2, MB, MMEL1, MMP28, MUC15, MUC20, MUC4, NBPF4, NBPF6, NECTIN4, NLRP2, NPIPB15, NRG1, NXNL2, P2RY6, P3H2, PADI3, PCP4, PDZK1, PHYHIPL, PLAAT4, PLAC8, PPP1R3C, PSCA, RAPGEF3, RARRES2, RASGRF1, RASSF6, RERG, RIPK3, RIPOR3, RORC, RTP4, SCNN1A, SEC14L6, SEMA4A, SHISA9, SLC15A3, SLC1A2, SLC38A4, SLC52A1, SLC6A14, SLC6A15, SMIM22, SNCG, SPAG17, SPESP1, SPNS2, SYCP2, SYT12, TDRD5, TIMP3, TMPRSS11E, TMPRSS3, TNF, TNFRSF10C, TNFSF10, TP53TG3D, TRIM29, TRIM55, UBA7, VTCN1, VWA2, WFDC2, XAF1, XAGE1A, XAGE1B, XDH, XG, ZFPM2, ZNF486, ZNF662, ZNF732, ZNF750, ZNF90

Column: crc-25-0173_supplementary_table_s1_suppst1.xlsx-Venn_input_log2FC_3_P_0_05-leaving_out_NCI-N87
Genes (170): ABCA4, ABCC11, ACE2, ACKR2, ACP5, AFAP1L2, AKR1E2, ALDH3B2, ALOX15, ANKS1B, ANXA9, APOBR, APOL3, ARHGDIB, ARHGEF38, ATP6V0A4, ATP6V1B1, AZGP1, BLNK, C5AR2, CABP4, CALHM6, CALML5, CARD14, CARD9, CAVIN2, CCDC152, CCL22, CCL28, CCN6, CD74, CDH5, CLDN16, CLSTN2, CMYA5, COL9A2, CRACDL, CRISP3, CRYAB, CSAG1, CSTA, CX3CL1, CYP4B1, CYP4F12, DCDC2, DDO, EDN2, ELAPOR1, ENDOU, ERVMER34-1, ESR1, EXOC3L4, FAT3, FOLR1, FOXJ1, GABRA3, GABRP, GATA3, GBP4, GGT6, GIPC2, GJA5, GNA15, GPAT2, GPR37L1, GRAMD2A, HGD, HLA-DRB1, HLA-DRB5, HMGCS2, HOXD9, ICAM2, IRX5, IVL, KCTD14, KLF8, KRT23, KRT4, LGALS9, LY75, M1AP, MAGEA1, MAGEA12, MAGEA2, MAGEA2B, MAGEA3, MAGEA6, MAGEB2, MAMDC2, MB, MMEL1, MUC15, MUC20, MUC4, MX1, NBPF4, NBPF6, NECTIN4, NLRP2, NPIPB15, NRG1, NXNL2, P2RY6, P3H2, PADI3, PCDHA6, PCP4, PDZK1, PHYHIPL, PLAAT4, PLAC8, PPP1R3C, RAPGEF3, RARRES2, RASGRF1, RERG, RIPK3, RIPOR2, RIPOR3, RORC, RTP4, S100A7, SCNN1A, SEC14L6, SEMA4A, SHISA9, SLC15A3, SLC1A2, SLC24A3, SLC38A4, SLC52A1, SLC6A14, SLC6A15, SMIM22, SNCG, SPAG17, SPESP1, SPNS2, ST6GALNAC2, ST6GALNAC5, SYCE1L, SYCP2, SYT12, TDRD5, TGM1, TIMP3, TMPRSS3, TNF, TNFRSF10C, TNFSF10, TP53TG3D, TRIL, TRIM29, TRIM55, UBA7, VTCN1, VWA2, WFDC2, XAF1, XAGE1A, XAGE1B, XDH, XG, ZFPM2, ZNF486, ZNF626, ZNF662, ZNF732, ZNF750, ZNF90

Column: crc-25-0173_supplementary_table_s1_suppst1.xlsx-Venn_input_log2FC_3_P_0_05-leaving_out_SK-BR-3
Genes (165): ACE2, ACP5, ADAM28, AFAP1L2, AGR3, AKR1E2, ALDH3B2, ALPG, ANKFN1, ANKS1B, ANXA9, APOBR, APOL3, ARHGDIB, ARHGEF38, ATP6V1B1, AZGP1, BLNK, C5AR1, C5AR2, CABP4, CALHM6, CALML5, CARD11, CARD14, CAVIN2, CCDC152, CCL22, CCL28, CCN6, CD74, CDH5, CHST4, CLDN16, CLIC5, CLSTN2, CMYA5, CRACDL, CRISP3, CRYAB, CSAG1, CST7, CSTA, CX3CL1, CYP4B1, CYP4F12, DCDC2, DDO, EDN2, ERN2, ERVMER34-1, ESR1, FAT3, FOLR1, FOXJ1, GABRA3, GABRP, GATA3, GBP4, GGT6, GNA15, GPAT2, GPR37L1, GRAMD2A, HGD, HLA-DRB1, HLA-DRB5, HMGCS2, HOXD9, ICAM2, IRX5, IVL, KCTD14, KLF8, KRT13, KRT17, KRT23, KRT4, LGALS9, LY75, M1AP, MAGEA1, MAGEA12, MAGEA2, MAGEA3, MAGEA6, MAGEB2, MAMDC2, MMP28, MUC15, MUC20, MUC4, MX1, NBPF4, NBPF6, NECTIN4, NLRP2, NPIPB15, NRG1, NXNL2, P2RY6, P3H2, PADI3, PDZK1, PHYHIPL, PLAAT4, PLAC8, PPP1R3C, RAPGEF3, RARRES2, RASGRF1, RASSF6, RERG, RIPK3, RIPOR2, RORC, RTP4, SCNN1A, SEC14L6, SEMA4A, SHISA9, SLC15A3, SLC1A2, SLC38A4, SLC52A1, SLC6A14, SLURP2, SMIM22, SNCG, SPAG17, SPESP1, SPNS2, ST6GALNAC2, ST6GALNAC5, SYCP2, SYT12, TDRD5, TIMP3, TLR1, TMPRSS11E, TMPRSS3, TNF, TNFRSF10C, TNFSF10, TP53TG3D, TRIL, TRIM29, TRIM55, UBA7, UPK1B, VTCN1, VWA2, WFDC2, XAF1, XAGE1A, XAGE1B, XDH, XG, ZFPM2, ZNF486, ZNF626, ZNF662, ZNF732, ZNF750, ZNF90

Column: crc-25-0173_supplementary_table_s1_suppst1.xlsx-Venn_input_log2FC_3_P_0_05-leaving_out_MCF-7
Genes (179): ABCA4, ABCC11, ACE2, ACKR2, ACP5, ADAM28, ADCY4, AFAP1L2, AGR3, AKR1E2, ALDH3B2, ALPG, ANKFN1, ANKS1B, APOBR, APOL3, ARHGDIB, ARHGEF38, ATP6V0A4, ATP6V1B1, AZGP1, BLNK, C5AR1, CABP4, CALHM6, CARD11, CARD14, CARD16, CARD9, CAVIN2, CCDC152, CCL22, CCL28, CCN6, CD74, CDH5, CHRM1, CLDN16, CLDN8, CLIC5, CLSTN2, CNGB1, COL9A2, CRACDL, CRISP3, CRYAB, CSAG1, CST7, CSTA, CX3CL1, CYP4B1, CYP4F12, DCDC2, DDO, EDN2, ENDOU, ERN2, ERVMER34-1, EXOC3L4, EYA2, F3, FAT3, FOLR1, FOXJ1, GABRA3, GABRP, GBP4, GGT6, GJA5, GNA15, GPAT2, GRAMD2A, GRB7, HGD, HMGCS2, HOXD9, ICAM2, IVL, KCTD14, KLF8, KRT13, KRT17, KRT23, KRT4, LGALS9, LY75, M1AP, MAGEA1, MAGEA12, MAGEA2, MAGEA2B, MAGEA3, MAGEA6, MAGEB2, MAMDC2, MB, MMEL1, MMP28, MUC15, MUC20, MUC4, MX1, NBPF4, NBPF6, NECTIN4, NLRP2, NOXO1, NPIPB15, NRG1, NXNL2, P2RY6, P3H2, PADI3, PDZK1, PHYHIPL, PLAAT4, PLAC8, POU2AF3, PPP1R3C, PSCA, RAG1, RAPGEF3, RARRES2, RASGRF1, RASSF6, RASSF9, RERG, RIPK3, RIPOR2, RIPOR3, RORC, RTP4, SCNN1A, SEC14L6, SEMA4A, SLC15A3, SLC16A5, SLC38A4, SLC52A1, SLC6A14, SLC6A15, SLURP2, SMIM22, SNCG, SP6, SPAG17, SPESP1, SPNS2, ST6GALNAC5, SYCP2, SYT12, TDRD5, TGM1, TIMP3, TLR1, TMPRSS11E, TMPRSS3, TNF, TNFSF10, TP53TG3D, TRIM29, TRIM55, UBA7, UPK1B, VTCN1, VWA2, WFDC2, XAF1, XAGE1A, XAGE1B, XDH, XG, ZFPM2, ZNF486, ZNF626, ZNF662, ZNF732, ZNF750, ZNF90

Column: crc-25-0173_supplementary_table_s1_suppst1.xlsx-Venn_input_log2FC_3_P_0_05-leaving_out_MDA-MB-231
Genes (200): ABCA12, ABCA4, ABCC11, ACE2, ACKR2, ACP5, ADCY4, AFAP1L2, AGR3, AKR1E2, ALDH3B2, ALOX15, ALPG, ANKFN1, ANKS1B, ANXA9, AOC1, APOBR, APOL3, ARHGDIB, ARHGEF38, ATP6V1B1, AZGP1, BLNK, C5AR1, C5AR2, CABP4, CALHM6, CALML5, CARD11, CARD14, CAVIN2, CCDC152, CCL22, CCL28, CCN6, CDH5, CHRM1, CLDN1, CLDN16, CLDN8, CLIC5, CLSTN2, CMYA5, CNGB1, COL9A2, CRACDL, CRISP3, CRYAB, CSAG1, CSTA, CX3CL1, CYP4B1, CYP4F12, DCDC2, DDO, DSCAML1, EDN2, ELAPOR1, ENDOU, ERN2, ERVMER34-1, ESR1, EXOC3L4, EYA2, FAT3, FOLR1, FOXJ1, GABRA3, GABRP, GATA3, GGT6, GJA5, GNA15, GPR37L1, GRAMD2A, HENMT1, HGD, HLA-DRB5, HMGCS2, HOXC11, HOXD9, ICAM2, IRX5, IVL, KCTD14, KLF8, KRT13, KRT17, KRT23, KRT4, LGALS9, LY75, M1AP, MAGEA1, MAGEA12, MAGEA2, MAGEA2B, MAGEA3, MAGEA6, MAGEB2, MAMDC2, MB, MMEL1, MMP28, MUC15, MUC16, MUC20, MUC4, MX1, NBPF4, NBPF6, NECTIN4, NHERF1, NLRP2, NOXO1, NPIPB15, NXNL2, P2RY6, P3H2, PADI3, PCDHA6, PCP4, PDZK1, PHYHIPL, PKD1L2, PLAAT4, PLAC8, POU2AF3, PPP1R3C, PROM2, PSCA, RAG1, RAPGEF3, RARRES2, RASGRF1, RASSF10, RASSF6, RERG, RIPK3, RIPOR2, RIPOR3, RORC, RTP4, S100A7, SCNN1A, SEC14L6, SEMA4A, SHISA9, SLC15A3, SLC1A2, SLC24A3, SLC38A4, SLC52A1, SLC6A14, SLC6A15, SLURP2, SMIM22, SNCG, SP6, SPAG17, SPESP1, SPNS2, ST6GALNAC2, ST6GALNAC5, SYCP2, SYT12, TDRD5, TGM1, TIMP3, TLR1, TMPRSS11E, TMPRSS3, TNF, TNFRSF10C, TNFSF10, TP53AIP1, TP53TG3D, TRIL, TRIM29, TRIM55, UBA7, UPK1B, VAMP5, VTCN1, VWA2, WFDC2, XAF1, XAGE1A, XAGE1B, XAGE2, XDH, XG, ZFPM2, ZNF486, ZNF626, ZNF662, ZNF732, ZNF750, ZNF90

Column: crc-25-0173_supplementary_table_s1_suppst1.xlsx-Venn_input_log2FC_3_P_0_05-leaving_out_CAL27
Genes (155): ABCA4, ABCC11, ACKR2, ADCY4, AFAP1L2, AGR3, AKR1E2, ALDH3B2, ANKS1B, ANXA9, APOBR, ARHGDIB, ARHGEF38, ATP6V0A4, ATP6V1B1, AZGP1, BLNK, C5AR2, CABP4, CALHM6, CARD11, CARD14, CARD9, CAVIN2, CCDC152, CCL22, CCL28, CD74, CDH5, CLIC5, CLSTN2, CMYA5, CRACDL, CRISP3, CRYAB, CSAG1, CST7, CX3CL1, CYP4B1, CYP4F12, DCDC2, DDO, EDN2, ELAPOR1, ENDOU, ERN2, ERVMER34-1, ESR1, EYA2, FAT3, FOLR1, FOXJ1, GABRA3, GABRP, GATA3, GGT6, GJA5, GNA15, GPAT2, GPR37L1, GRAMD2A, GRB7, HGD, HMGCS2, HOXD9, ICAM2, IRX5, IVL, KCTD14, KLF8, KRT23, KRT4, LGALS9, LY75, M1AP, MAGEA1, MAGEA12, MAGEA2, MAGEA2B, MAGEA3, MAGEA6, MAGEB2, MAMDC2, MB, MMEL1, MUC15, MUC20, MUC4, NBPF4, NBPF6, NECTIN4, NHERF1, NLRP2, NPIPB15, NXNL2, P2RY6, P3H2, PADI2, PADI3, PCP4, PDZK1, PHYHIPL, PKD1L2, PLAAT4, PLAC8, PPP1R3C, PSCA, RAPGEF3, RARRES2, RASGRF1, RERG, RIPK3, RORC, RTP4, SCNN1A, SEC14L6, SEMA4A, SHISA9, SLC15A3, SLC24A3, SLC38A4, SLC52A1, SLC6A14, SLC6A15, SMIM22, SNCG, SP6, SPAG17, SPESP1, SPNS2, SYCP2, SYT12, TDRD5, TGM1, TIMP3, TMPRSS3, TNFRSF10C, TNFSF10, TP53TG3D, TRIL, TRIM29, UPK1B, VTCN1, VWA2, WFDC2, XAF1, XAGE1A, XAGE1B, ZFPM2, ZNF486, ZNF626, ZNF662, ZNF732, ZNF750, ZNF90

Column: crc-25-0173_supplementary_table_s1_suppst1.xlsx-Venn_input_log2FC_3_P_0_05-leaving_out_SW620
Genes (196): ABCA12, ABCA4, ABCC11, ACE2, ACKR2, ACP5, ACSS3, ADAM28, ADCY4, AFAP1L2, AGR3, AKR1E2, ALDH3B2, ALOX15, ALPG, ANKFN1, ANKS1B, ANO2, ANXA9, APOBR, APOL3, ARHGDIB, ARHGEF38, ATP6V1B1, AZGP1, BLNK, C5AR1, C5AR2, CABP4, CALHM6, CALML5, CARD11, CARD14, CAVIN2, CCDC152, CCL22, CCL28, CD74, CDH5, CHRM1, CHST4, CLDN16, CLDN8, CLIC5, CLSTN2, CMYA5, CNGB1, COL9A2, CRACDL, CRISP3, CRYAB, CSAG1, CSTA, CX3CL1, CYP4B1, CYP4F12, DCDC2, DDO, EDN2, ELAPOR1, ENDOU, ERN2, ESR1, EXOC3L4, EYA2, F3, FAT3, FOXJ1, GABRA3, GABRP, GATA3, GBP4, GGT6, GJA5, GNA15, GPAT2, GPR37L1, GRAMD2A, GRB7, HGD, HLA-DRB1, HLA-DRB5, HMGCS2, HOXD9, ICAM2, IRX5, IVL, KCTD14, KLF8, KRT13, KRT17, KRT23, KRT4, LGALS9, LY75, M1AP, MAGEA1, MAGEA12, MAGEA2, MAGEA2B, MAGEA3, MAGEA6, MAMDC2, MB, MMEL1, MMP28, MUC15, MUC16, MUC20, MUC4, MX1, NBPF4, NBPF6, NECTIN4, NHERF1, NLRP2, NPIPB15, NRG1, NXNL2, P2RY6, P3H2, PADI3, PCDHA6, PCDHGA7, PCP4, PDZK1, PDZK1IP1, PHYHIPL, PKD1L2, PLAAT4, PLAC8, PPP1R3C, PROM2, PSCA, RAPGEF3, RASGRF1, RASSF9, RERG, RIPK3, RIPOR2, RIPOR3, RORC, RTP4, S100A7, SCNN1A, SEC14L6, SEMA4A, SLC15A3, SLC1A2, SLC24A3, SLC38A4, SLC52A1, SLC6A14, SLC6A15, SLURP2, SMIM22, SNCG, SP6, SPAG17, SPESP1, SPNS2, ST6GALNAC2, ST6GALNAC5, ST8SIA6, SYCP2, SYT12, TDRD5, TGM1, TIMP3, TLR1, TMPRSS11E, TMPRSS3, TNF, TNFRSF10C, TNFSF10, TP53TG3D, TRIM29, TRIM55, UBA7, UPK1B, VTCN1, VWA2, WFDC2, XAF1, XAGE1A, XAGE1B, XAGE2, XDH, XG, ZFPM2, ZNF486, ZNF626, ZNF662, ZNF732, ZNF750, ZNF90

Column: crc-25-0173_supplementary_table_s1_suppst1.xlsx-Venn_input_log2FC_3_P_0_05-leaving_out_JHOS-2
Genes (164): ABCA12, ABCA4, ABCC11, ACKR2, ACP5, ADCY4, AFAP1L2, AGR3, AKR1E2, ALDH3B2, ALOX15, ANKS1B, ANXA9, APOBR, APOL3, ARHGDIB, ARHGEF38, ATP6V0A4, ATP6V1B1, AZGP1, BLNK, C5AR1, C5AR2, CABP4, CALHM6, CALML5, CARD14, CARD9, CAVIN2, CCDC152, CCL22, CCL28, CD74, CDH5, CHRM1, CMYA5, COL9A2, CRACDL, CRISP3, CRYAB, CSAG1, CST7, CSTA, CX3CL1, CYP4B1, CYP4F12, DCDC2, DDO, EDN2, ELAPOR1, ENDOU, ERN2, ESR1, EXOC3L4, EYA2, FOXJ1, GABRA3, GABRP, GATA3, GGT6, GIPC2, GNA15, GPAT2, GPR37L1, GRAMD2A, GRB7, HGD, HLA-DRB1, HLA-DRB5, HMGCS2, HOXD9, ICAM2, IRX5, IVL, KCTD14, KLF8, KRT13, KRT17, KRT23, KRT4, LGALS9, MAGEA1, MAGEA12, MAGEA2, MAGEA2B, MAGEA3, MAGEA6, MAGEB2, MB, MMEL1, MMP28, MUC20, MUC4, MX1, NBPF4, NBPF6, NECTIN4, NHERF1, NLRP2, NPIPB15, NRG1, NXNL2, P2RY6, P3H2, PADI3, PCP4, PDZK1, PHYHIPL, PLAAT4, PLAC8, PPP1R3C, PSCA, RASGRF1, RASSF6, RERG, RIPK3, RIPOR3, RORC, RTP4, S100A7, SCNN1A, SEMA4A, SLC15A3, SLC1A2, SLC24A3, SLC38A4, SLC52A1, SLC6A14, SLC6A15, SLURP2, SMIM22, SNCG, SP6, SPESP1, SPNS2, SYCP2, SYT12, TDRD5, TGM1, TIMP3, TMPRSS11E, TMPRSS3, TNFRSF10C, TNFSF10, TP53AIP1, TP53TG3D, TRIL, TRIM29, UBA7, VAMP5, VTCN1, VWA2, WFDC2, XAF1, XAGE1A, XAGE1B, XDH, XG, ZFPM2, ZNF486, ZNF662, ZNF732, ZNF750, ZNF90

Column: crc-25-0173_supplementary_table_s1_suppst1.xlsx-Venn_input_log2FC_3_P_0_05-leaving_out_H1299
Genes (209): ABCA12, ABCA4, ABCC11, ACE2, ACKR2, ACP5, ADAM28, ADCY4, AFAP1L2, AGR3, AKR1E2, ALDH3B2, ALOX15, ALPG, ANKFN1, ANKS1B, ANO2, ANXA9, AOC1, APOBR, APOL3, ARHGDIB, ARHGEF38, ATP6V0A4, ATP6V1B1, AZGP1, BLNK, BPIFB1, C5AR1, C5AR2, CABP4, CALHM6, CALML5, CARD11, CARD14, CARD16, CAVIN2, CCDC152, CCL22, CCL28, CCN6, CD74, CDH5, CHRM1, CHST4, CLDN16, CLDN8, CLIC5, CLSTN2, CMYA5, CNGB1, COL9A2, CRACDL, CRISP3, CRYAB, CSAG1, CST7, CSTA, CX3CL1, CYP4B1, CYP4F12, DCDC2, DDO, EDN2, ELAPOR1, ENDOU, ERN2, ERVMER34-1, ESR1, EXOC3L4, EYA2, F3, FAT3, FOLR1, FOXJ1, GABRA3, GABRP, GATA3, GBP4, GGT6, GJA5, GNA15, GPR37L1, GRAMD2A, HGD, HLA-DRB1, HLA-DRB5, HMGCS2, HOXC11, HOXD9, ICAM2, IRX5, IVL, KCTD14, KLF8, KRT13, KRT17, KRT23, KRT4, LGALS9, LY75, MAGEA12, MAGEA2, MAGEA3, MAGEA6, MAGEB2, MAMDC2, MB, MMEL1, MMP28, MUC15, MUC16, MUC20, MUC4, MX1, NBPF4, NBPF6, NECTIN4, NHERF1, NLRP2, NOXO1, NPIPB15, NRG1, NXNL2, P2RY6, P3H2, PADI1, PADI3, PCDHA6, PCP4, PDZK1, PDZK1IP1, PHYHIPL, PKD1L2, PLAAT4, PLAC8, POU2AF3, PPP1R3C, PROM2, PSCA, RAPGEF3, RARRES2, RASGRF1, RASSF10, RASSF6, RASSF9, RERG, RIPK3, RIPOR2, RIPOR3, RLN2, RNLS, RORC, RTP4, S100A7, SCNN1A, SEC14L6, SEMA4A, SHISA9, SLC15A3, SLC1A2, SLC24A3, SLC38A4, SLC52A1, SLC6A14, SLC6A15, SLURP2, SMIM22, SNCG, SP6, SPESP1, SPNS2, ST6GALNAC2, ST6GALNAC5, SYCP2, SYT12, TDRD5, TGM1, TIMP3, TLR1, TMPRSS11E, TMPRSS3, TNF, TNFRSF10C, TNFSF10, TP53AIP1, TP53TG3D, TRIL, TRIM29, TRIM55, UBA7, UPK1B, VAMP5, VTCN1, VWA2, WFDC2, XAF1, XAGE1A, XAGE1B, XAGE2, XDH, XG, ZFPM2, ZNF486, ZNF626, ZNF662, ZNF732, ZNF750, ZNF90

Column: crc-25-0173_supplementary_table_s1_suppst1.xlsx-Venn_input_log2FC_3_P_0_05-leaving_out_HCC1937
Genes (156): ABCC11, ACKR2, ACP5, ADAM28, ADCY4, AFAP1L2, AGR3, AKR1E2, ALDH3B2, ANKS1B, ANXA9, APOBR, APOL3, ARHGDIB, ARHGEF38, ATP6V0A4, ATP6V1B1, AZGP1, BLNK, C5AR2, CABP4, CALHM6, CARD14, CAVIN2, CCDC152, CCL22, CCL28, CDH5, CLDN16, CLIC5, CLSTN2, CMYA5, COL9A2, CRACDL, CRISP3, CRYAB, CSAG1, CST7, CSTA, CX3CL1, CYP4B1, CYP4F12, DCDC2, DDO, EDN2, ELAPOR1, ENDOU, ERN2, ERVMER34-1, ESR1, EYA2, FAT3, FOLR1, FOXJ1, GABRA3, GABRP, GATA3, GGT6, GNA15, GPAT2, GPR37L1, GRAMD2A, GRB7, HGD, HLA-DRB5, HMGCS2, HOXD9, ICAM2, IRX5, IVL, KCTD14, KLF8, KRT23, KRT4, LGALS9, LY75, M1AP, MAGEA1, MAGEA12, MAGEA2, MAGEA2B, MAGEA3, MAGEA6, MAGEB2, MAMDC2, MB, MMEL1, MUC15, MUC4, NBPF4, NBPF6, NECTIN4, NLRP2, NPIPB15, NRG1, NXNL2, P2RY6, PADI3, PCP4, PDZK1, PHYHIPL, PLAAT4, PLAC8, PPP1R3C, RAPGEF3, RARRES2, RASGRF1, RASSF6, RERG, RIPK3, RIPOR3, RORC, RTP4, SCNN1A, SEC14L6, SEMA4A, SLC15A3, SLC1A2, SLC24A3, SLC38A4, SLC52A1, SLC6A14, SLC6A15, SMIM22, SNCG, SPAG17, SPESP1, SPNS2, SYCP2, SYT12, TDRD5, TIMP3, TMPRSS11E, TMPRSS3, TNF, TNFRSF10C, TNFSF10, TP53TG3D, TRIL, TRIM29, TRIM55, UBA7, VTCN1, VWA2, WFDC2, XAF1, XAGE1A, XAGE1B, XDH, ZFPM2, ZNF486, ZNF626, ZNF662, ZNF732, ZNF750, ZNF90

Column: crc-25-0173_supplementary_table_s1_suppst1.xlsx-Venn_input_log2FC_3_P_0_05-leaving_out_PEO4
Genes (170): ABCA12, ABCA4, ABCC11, ACE2, ACKR2, ACP5, ADAM28, ADCY4, AFAP1L2, AGR3, AKR1E2, ALDH3B2, ALOX15, ALPG, ANKFN1, ANXA9, APOBR, APOL3, ARHGDIB, ARHGEF38, ATP6V0A4, ATP6V1B1, AZGP1, BLNK, C5AR1, C5AR2, CABP4, CALHM6, CALML5, CARD11, CARD14, CARD9, CAVIN2, CCDC152, CCL22, CCL28, CCN6, CD74, CDH5, CHRM1, CMYA5, CNGB1, COL9A2, CRACDL, CRISP3, CRYAB, CSAG1, CSTA, CX3CL1, CYP4B1, CYP4F12, DCDC2, EDN2, ELAPOR1, ERN2, ESR1, EXOC3L4, EYA2, FAT3, FOXJ1, GABRA3, GABRP, GATA3, GGT6, GIPC2, GNA15, GPAT2, GPR37L1, GRAMD2A, GRB7, HGD, HLA-DRB1, HLA-DRB5, HMGCS2, HOXC11, HOXD9, ICAM2, ID4, IRX5, IVL, KLF8, KRT13, KRT17, KRT23, KRT4, LGALS9, LY75, MAGEA1, MAGEA12, MAGEA2, MAGEA2B, MAGEA3, MAGEA6, MAGEB2, MAMDC2, MB, MMEL1, MMP28, MUC15, MUC20, MUC4, NBPF4, NBPF6, NECTIN4, NLRP2, NPIPB15, NXNL2, P2RY6, P3H2, PADI3, PCP4, PDZK1, PHYHIPL, PLAAT4, PLAC8, PPP1R3C, PSCA, RAPGEF3, RASGRF1, RASSF10, RASSF6, RERG, RIPK3, RIPOR2, RIPOR3, RORC, RTP4, S100A7, SCNN1A, SEMA4A, SHISA9, SLC15A3, SLC1A2, SLC24A3, SLC38A4, SLC52A1, SLC6A14, SMIM22, SNCG, SP6, SPAG17, SPESP1, SPNS2, ST6GALNAC2, SYCP2, SYT12, TDRD5, TIMP3, TMPRSS3, TNF, TNFRSF10C, TNFSF10, TP53AIP1, TP53TG3D, TRIM29, TRIM55, UBA7, VTCN1, VWA2, WFDC2, XAF1, XAGE1A, XAGE1B, XDH, ZFPM2, ZNF486, ZNF662, ZNF732, ZNF750, ZNF90

Column: crc-25-0173_supplementary_table_s1_suppst1.xlsx-Venn_input_log2FC_3_P_0_05-leaving_out_T-47D
Genes (166): ABCA4, ACE2, ACKR2, ACP5, ADAM28, ADCY4, AFAP1L2, AKR1E2, ALDH3B2, ALPG, ANKS1B, AOC1, APOL3, ARHGDIB, ARHGEF38, ATP6V0A4, ATP6V1B1, AZGP1, BLNK, C5AR1, CABP4, CALHM6, CALML5, CARD11, CARD14, CAVIN2, CCDC152, CCL22, CCL28, CCN6, CD74, CDH5, CDKL2, CLDN16, CLIC5, CNGB1, CRACDL, CRISP3, CRYAB, CSAG1, CST7, CSTA, CX3CL1, CYP4B1, CYP4F12, DCDC2, DDO, EDN2, ENDOU, ERN2, ERVMER34-1, EXOC3L4, F3, FAT3, FOXJ1, GABRA3, GABRP, GBP4, GGT6, GJA5, GNA15, GPAT2, GRAMD2A, GRB7, HENMT1, HGD, HLA-DRB5, HOXD9, ICAM2, IVL, KCTD14, KLF8, KRT13, KRT17, KRT23, KRT4, LGALS9, LY75, M1AP, MAGEA12, MAGEA2, MAGEA2B, MAGEA3, MAGEA6, MAGEB2, MAMDC2, MB, MMEL1, MMP28, MUC15, MUC16, MUC20, MUC4, MX1, NBPF4, NBPF6, NECTIN4, NLRP2, NPIPB15, NRG1, NXNL2, P2RY6, P3H2, PADI3, PCP4, PHYHIPL, PLAAT4, PLAC8, PPP1R3C, PSCA, RAPGEF3, RARRES2, RASGRF1, RASSF6, RERG, RIPK3, RIPOR2, RORC, RTP4, S100A7, SCNN1A, SEMA4A, SHISA9, SLC15A3, SLC1A2, SLC38A4, SLC52A1, SLC6A14, SLC6A15, SLURP2, SMIM22, SNCG, SP6, SPAG17, SPESP1, SPNS2, ST6GALNAC5, SYCE1L, SYCP2, SYT12, TDRD5, TGM1, TIMP3, TLR1, TMPRSS11E, TMPRSS3, TNF, TNFSF10, TP53TG3D, TRIM29, TRIM55, UBA7, UPK1B, VTCN1, VWA2, WFDC2, XAF1, XAGE1A, XAGE1B, XDH, ZFPM2, ZNF486, ZNF662, ZNF732, ZNF750, ZNF90

Column: crc-25-0173_supplementary_table_s1_suppst1.xlsx-Venn_input_log2FC_3_P_0_05-leaving_out_Capan-1
Genes (170): ABCA4, ABCC11, ACE2, ACKR2, ACP5, AFAP1L2, AKR1E2, ALDH3B2, ALOX15, ALPG, ANKS1B, ANXA9, APOBR, APOL3, ARHGDIB, ARHGEF38, ATP6V0A4, ATP6V1B1, AZGP1, BLNK, C5AR2, CABP4, CALHM6, CALML5, CARD14, CARD9, CAVIN2, CCL22, CCL28, CCN6, CDH5, CLIC5, CLSTN2, CMYA5, CRACDL, CRISP3, CRYAB, CSAG1, CST7, CSTA, CX3CL1, CYP4B1, CYP4F12, DCDC2, DDO, EDN2, ELAPOR1, ENDOU, ERVMER34-1, ESR1, EYA2, FAT3, FOLR1, FOXJ1, GABRA3, GABRP, GBP4, GGT6, GIPC2, GJA5, GNA15, GPAT2, GPR37L1, GRAMD2A, HGD, HLA-DRB1, HLA-DRB5, HMGCS2, HOXD9, ICAM2, IRX5, IVL, KCTD14, KLF8, KRT13, KRT17, KRT23, KRT4, LGALS9, LY75, M1AP, MAGEA1, MAGEA12, MAGEA2, MAGEA2B, MAGEA3, MAGEA6, MAGEB2, MAMDC2, MB, MMEL1, MUC15, MUC16, MUC20, MUC4, MX1, NBPF4, NBPF6, NECTIN4, NHERF1, NLRP2, NPIPB15, NRG1, NXNL2, P2RY6, P3H2, PADI3, PCDHA6, PCP4, PDZK1, PHYHIPL, PLAAT4, PLAC8, PPP1R3C, RAPGEF3, RARRES2, RASGRF1, RERG, RIPK3, RIPOR2, RORC, RTP4, S100A7, SCNN1A, SEMA4A, SHISA9, SLC15A3, SLC1A2, SLC24A3, SLC38A4, SLC52A1, SLC6A14, SLC6A15, SLURP2, SMIM22, SNCG, SP6, SPESP1, SPNS2, ST8SIA6, SYCP2, SYT12, TDRD5, TGM1, TIMP3, TMPRSS11E, TMPRSS3, TNF, TNFRSF10C, TNFSF10, TP53TG3D, TRIL, TRIM29, TRIM55, UBA7, VTCN1, VWA2, WFDC2, XAF1, XAGE1A, XAGE1B, XDH, XG, ZFPM2, ZNF486, ZNF626, ZNF662, ZNF732, ZNF750, ZNF90

Column: crc-25-0173_supplementary_table_s1_suppst1.xlsx-Venn_input_log2FC_3_P_0_05-leaving_out_AGS
Genes (184): ABCA12, ABCA4, ABCC11, ACE2, ACKR2, ACP5, AFAP1L2, AKR1E2, ALDH3B2, ALPG, ANKFN1, ANXA9, APOD, AQP3, ARHGDIB, ARHGEF38, ATOH8, ATP6V0A4, ATP6V1B1, AZGP1, BATF, BCL2L15, BLNK, BPIFB1, CABP4, CALHM6, CALML5, CAPN13, CARD14, CAVIN2, CCDC89, CCL22, CDH5, CHRM1, CLDN1, CLSTN2, CMYA5, COL28A1, CRACDL, CRISP3, CRYAB, CSAG1, CSF1R, CX3CL1, CYB5R2, CYP4B1, CYP4F12, DCDC2, EDN2, ENTPD8, EPSTI1, ERP27, ESR1, EXOC3L4, FILIP1L, FMN1, FOLR1, FOXJ1, FOXN1, FRK, FUT2, GABRA3, GABRP, GATA3, GDA, GGT6, GNA15, GPR37L1, GRAMD2A, GRB7, HGD, HMGCS2, HOXD9, HPN, IFI27, ITGB6, IVL, KLF8, KLHDC7A, KRT13, KRT4, LDLRAD1, LGALS9, LRG1, LY6D, LY75, M1AP, MAB21L4, MAGEA12, MAGEA2, MAGEA3, MAGEA6, MAGEB2, MAMDC2, MB, MMEL1, MUC1, MUC15, MUC20, MUC4, NBPF4, NBPF6, NECTIN4, NFE2, NLRP2, NOXO1, NPIPB15, NTF4, NUTM2D, NXNL2, P2RY6, P3H2, PADI1, PADI3, PCP4, PDZK1, PHYHIPL, PLAAT4, PLAC8, PLEKHS1, POF1B, POU2AF3, PTAFR, RAPGEF3, RARRES2, RASGRF1, RASSF6, RERG, RGN, RIPK3, RIPOR3, RLN2, RORC, RTP4, SCNN1A, SDR42E1, SEC14L6, SHISA9, SLC15A2, SLC15A3, SLC16A5, SLC1A2, SLC24A3, SLC38A4, SLC52A1, SLC6A14, SLURP2, SMIM22, SNCG, SPESP1, SPINK4, SPINK5, SPNS2, SYCP2, SYT12, TDRD5, TGM1, TIMP3, TJP3, TMEM139, TMPRSS11E, TMPRSS13, TNFRSF10C, TNFSF10, TNNC1, TP53AIP1, TP53TG3D, TRIM10, TRIM17, TRIM29, UPK3B, VAV1, VTCN1, VWA2, WFDC2, XAF1, XAGE1A, XAGE1B, XG, ZFPM2, ZNF223, ZNF662, ZNF732, ZNF750

Column: crc-25-0173_supplementary_table_s1_suppst1.xlsx-Venn_input_log2FC_3_P_0_05-leaving_out_HAP-1
Genes (131): ABCC11, ACE2, ACP5, AFAP1L2, AGR3, AKR1E2, ALDH3B2, AR, ARL11, ATP6V0A4, ATP6V1B1, AZGP1, BLNK, CA2, CABP4, CALHM6, CALML5, CARD14, CAVIN2, CBS, CCL22, CDH5, CLSTN2, CMYA5, CRACDL, CRISP3, CRYAB, CX3CL1, CYP4B1, CYP4F12, CYRIA, DCDC2, DLX3, EDN2, EFHD1, FAT3, FOXJ1, FREM2, FUT9, GABRA3, GABRP, GGT6, GNA15, GRAMD2A, HGD, HOXC11, HOXD9, ICAM2, IRX5, IVL, KLF8, KRT4, LGALS9, MAGEA12, MAGEA2, MAGEA3, MAGEA6, MAMDC2, MMEL1, MUC15, MUC4, NBPF4, NBPF6, NLRP2, NPIPB15, NXNL2, P2RY6, PADI3, PCDH19, PCP4, PHYHIPL, PIK3IP1, PLAAT4, PLAC8, PPP1R3C, PTGER3, RAB37, RAB38, RAPGEF3, RASGEF1A, RASGRF1, RBP1, RERG, RIPK3, RIPOR3, ROBO2, RORC, RTP4, RYR1, SCNN1A, SEC14L6, SEMA4A, SHISA9, SLC15A3, SLC24A3, SLC38A4, SLC52A1, SLC6A14, SLURP2, SMIM22, SMOC2, SNCG, SPESP1, SPNS2, STOM, SULT1A4, SYCP2, SYT12, TDRD5, TGM1, TIMP3, TMEM178B, TMPRSS11E, TMT1A, TNFRSF10C, TNFSF10, TP53TG3D, TRIM29, VTCN1, VWA2, WFDC2, XAF1, XAGE1A, XAGE1B, XG, ZFPM2, ZNF257, ZNF662, ZNF732, ZNF750, ZNF90

Column: crc-25-0173_supplementary_table_s1_suppst1.xlsx-Venn_input_log2FC_3_P_0_05-leaving_out_SW48
Genes (177): ABCA12, ABCA4, ABCC11, ACE2, ACP5, ACSL5, AFAP1L2, AKR1E2, ALDH3B2, AMH, AOC1, APOBR, ARHGAP40, ARHGDIB, ARHGEF38, ATP6V0A4, ATP6V1B1, AZGP1, B3GALT5, BLNK, C5AR1, CABP4, CALHM6, CALML5, CARD14, CAVIN2, CCDC152, CCL22, CCNI2, CD74, CDH5, CLDN16, CLIC5, CLSTN2, CMYA5, CRACDL, CRISP3, CRYAB, CSAG1, CSTA, CX3CL1, CYP4B1, CYP4F12, CYP4F3, DCDC2, DDX3Y, EDN2, ELF5, ERN2, ESR1, ETV7, EXOC3L4, FCGBP, FOXJ1, GABRA3, GABRP, GATA3, GGT6, GJB4, GNA15, GPAT2, GRAMD2A, GRIN2B, GSDMB, HGD, HLA-DPB1, HLA-DRB1, HLA-DRB5, HMGCS2, HOXB7, HOXD9, HSD17B1, ICAM2, IVL, KCTD14, KLF8, KLK10, KLK11, KLK7, KLK9, KRT16, KRT23, KRT4, LGALS9, M1AP, MAG, MAGEA12, MAGEA2, MAGEA3, MAGEA6, MAGEB2, MAMDC2, MB, MFSD6L, MMEL1, MMRN2, MRGPRF, MUC15, MUC20, MUC4, MYO16, NBPF4, NBPF6, NECTIN4, NLRP2, NPIPB15, NXNL2, OXGR1, P2RY6, P3H2, PADI3, PCP4, PDZK1, PHYHIPL, PLAAT4, PLAC8, PON3, POU2AF1, PPP1R3C, RAPGEF3, RAPGEFL1, RARRES2, RASGRF1, RERG, RIPK3, RIPOR2, RIPOR3, RORC, RTP4, SCNN1A, SEC14L6, SEMA4A, SHISA9, SKAP1, SLC15A3, SLC24A3, SLC38A4, SLC49A3, SLC52A1, SLC6A14, SLC6A15, SLURP2, SMIM22, SNCG, SPESP1, SPNS2, SPOCK2, STX19, SYNE4, SYT12, SYT15, TDRD5, TGM1, TIMP3, TMPRSS11E, TNFRSF10C, TNFSF10, TP53TG3D, TPD52L1, TRIM29, TRIM55, UPK1B, VAMP5, VIPR1, VTCN1, VWA2, WFDC2, XAF1, XAGE1A, XAGE1B, XDH, XG, ZFPM2, ZNF311, ZNF662, ZNF732, ZNF750

Column: crc-25-0173_supplementary_table_s1_suppst1.xlsx-Venn_input_log2FC_3_P_0_05-leaving_out_PC3
Genes (250): ABCA4, ABCC11, ACE2, ACKR2, ACOT1, ACOT4, ACP5, ADGRF1, ADRB2, AFAP1L2, AGR2, AKR1E2, ALDH3B2, ALPG, ALPK3, ANKRD22, ANKS1B, ANOS1, APOBR, APOL3, ARHGAP29, ARHGDIB, ARHGEF38, ATP6V0A4, ATP6V1B1, AZGP1, BANK1, BDNF, BLNK, CABP4, CACNG4, CALHM6, CALML5, CAPS, CARD14, CAVIN2, CCDC152, CCL22, CCL28, CDH5, CDKL2, CFAP91, CFH, CLDN11, CLDN8, CLSTN2, CMYA5, COL9A2, CRACDL, CRIP2, CRISP3, CRYAB, CSAG1, CX3CL1, CYP27A1, CYP4B1, CYP4F12, CYP4X1, DAPP1, DCDC2, DRC12, DSC3, EDIL3, EDN2, EFEMP1, ENDOU, ERN2, ERVMER34-1, ESPN, ESR1, EXOC3L4, FAM107A, FAM50B, FBP1, FCMR, FGF1, FOXJ1, FRMD3, FUT3, GABBR2, GABRA3, GABRP, GGT6, GJA5, GJB5, GNA15, GOLT1A, GPR87, GRAMD2A, GSDMC, H2BC26, H2BC4, H2BC5, H4C12, H4C8, HCAR1, HGD, HMGCS2, HOXD9, HPX, ICAM2, IFITM2, IGFBP5, INHBB, INPP4B, ITGB2, ITGB7, IVL, JPH2, KCNK15, KCTD14, KLF8, KLK5, KRT15, KRT23, KRT4, KRT7, LCP1, LGALS9, LYPD3, M1AP, MAGEA12, MAGEA2, MAGEA2B, MAGEA3, MAGEA6, MAGEB2, MAMDC2, MB, MMEL1, MMP28, MUC15, MUC20, MUC4, MUC5B, MX1, MYO7B, NBPF4, NBPF6, NCCRP1, NECTIN4, NETO1, NHERF1, NLRP2, NPIPB15, NPM2, NRK, NRXN3, NWD1, NXNL2, P2RY2, P2RY6, P3H2, PABPC5, PADI3, PALMD, PCDHA11, PCDHA13, PCDHA6, PCDHGA7, PCDHGB4, PCP4, PDZK1, PHYHIPL, PLA2G4F, PLAAT4, PLAC8, PLAT, PPP1R3C, PRKCH, PROM2, PSCA, RAPGEF3, RASGRF1, RASSF6, RASSF9, RBP7, RERG, RIPK3, RIPOR3, RIPPLY3, RORC, RTP4, S100P, SCNN1A, SEC14L6, SELENBP1, SEMA4A, SHISA9, SIDT1, SLC15A1, SLC15A3, SLC24A3, SLC38A4, SLC44A4, SLC52A1, SLC6A14, SLFN13, SLURP2, SMIM1, SMIM22, SNCG, SP6, SPAG17, SPDEF, SPESP1, SPNS2, ST6GALNAC2, ST6GALNAC5, STEAP4, SYCE1L, SYCP2, SYT12, TCEA3, TDRD5, TFPI, TGM1, TIMP3, TLR1, TMEM40, TMPRSS11E, TMPRSS3, TNFRSF10C, TNFRSF18, TNFSF10, TP53TG3D, TPO, TPTE, TRIM29, TSPAN1, UGT2B15, VAMP8, VSTM2L, VTCN1, VWA2, WFDC2, WNT10A, WNT7B, XAF1, XAGE1A, XAGE1B, XG, ZFPM2, ZNF486, ZNF528, ZNF626, ZNF662, ZNF727, ZNF732, ZNF750

Column: crc-25-0173_supplementary_table_s1_suppst1.xlsx-Venn_input_log2FC_3_P_0_05-leaving_out_MDA-MB-436
Genes (244): AARD, ABCA4, ABCC11, ACE2, ACP5, ACSS3, ADAM28, ADRA1B, AFAP1L2, AKR1E2, ALDH3B2, AMZ1, ANKS1B, ANO2, ANXA8, ANXA8L1, APOBR, APOL3, ARHGDIB, ARHGEF38, ARMCX1, ATP6V0A4, ATP6V1B1, AVPR2, AZGP1, BARX2, BATF2, BBOX1, BEX2, BGN, BLNK, C3, CA9, CABP4, CALB2, CALHM6, CALML5, CARD11, CARD14, CARD16, CAVIN2, CCDC8, CCL22, CCL5, CCN6, CD14, CD163L1, CD82, CDH26, CDH5, CFB, CFI, CHST4, CLSTN2, CMYA5, CNTN3, CRACDL, CRISP3, CRYAB, CSAG1, CSAG3, CSTA, CT83, CTSS, CX3CL1, CYB5R2, CYP1B1, CYP4B1, CYP4F11, CYP4F12, DCDC2, DDO, DEFB1, DHX58, EDN2, ENDOU, ERN2, ERVMER34-1, ESR1, EXOC3L4, EYA2, FBXO17, FFAR2, FOXJ1, GABRA3, GABRE, GABRP, GATA3, GBP2, GBP4, GGT5, GGT6, GIPC2, GNA15, GPR158, GPR37L1, GRAMD2A, HECW2, HENMT1, HGD, HORMAD1, HOXD9, IGFBP7, IRX3, IRX5, ITGAM, IVL, KCNH1, KCNK3, KCNQ5, KLF8, KRT4, LGALS9, LRRC10B, LYNX1, M1AP, MAFB, MAGEA1, MAGEA12, MAGEA2, MAGEA3, MAGEA4, MAGEA6, MAGEB2, MAMDC2, MAP10, MB, MMEL1, MT1A, MUC15, MUC16, MUC20, MUC4, MX1, NBPF4, NBPF6, NLRP2, NPFFR2, NPIPB15, NRG1, NTRK2, NXNL2, OLFM1, P2RX6, P2RY6, P3H2, PADI3, PCP4, PDE7B, PDLIM3, PDZK1, PDZK1IP1, PHYHIPL, PKD1L2, PLAAT4, PLAC8, PPP1R3C, PRDM13, PSMB9, PTGES, RAPGEF3, RASGRF1, RASSF10, RERG, RHEX, RIBC2, RIPK3, RIPOR3, RNLS, RORC, RTP4, S100A7, S100A9, SAA1, SAA2, SCNN1A, SEC14L6, SEMA4A, SHISA9, SLC15A3, SLC1A2, SLC24A3, SLC38A4, SLC52A1, SLC6A14, SLC6A15, SLC6A17, SLCO3A1, SLFN12, SLURP2, SMIM22, SNCG, SPESP1, SPNS2, ST8SIA1, STING1, STRA6, SV2A, SYCP2, SYT12, TAPBPL, TCHH, TDRD5, TGM1, THBD, THNSL2, TIMP3, TMEM151A, TMPRSS11E, TMPRSS3, TNF, TNFRSF10C, TNFSF10, TP53TG3D, TPM2, TRIM29, TRIM55, UBA7, VAV3, VIPR2, VTCN1, VWA2, WFDC2, XAF1, XAGE1A, XAGE1B, XAGE2, XDH, XG, ZFP82, ZFPM2, ZIK1, ZKSCAN7, ZNF135, ZNF229, ZNF285, ZNF354C, ZNF418, ZNF568, ZNF662, ZNF732, ZNF750, ZNF829, ZNF879
